Paper: PMC11425206
Source: Rummagene, which extracts columns of genes from supplementary tables. Genes are given as human symbols even where the study used another organism, and not in the table's order.

Column: ADVS-11-2310285-s001.pdf-0-Gene
Genes (12): COL1A1, DLL4, GAPDH, HES1, HEY1, IBSP, JAG1, NOTCH1, NOTCH2, NOTCH3, RUNX2, SPP1

Column: ADVS-11-2310285-s001.pdf-1-DSPP
Genes (6): CCN4, DKK1, DMP1, LEF1, WNT3, WNT5A
